Paper: PMC9576717
Source: Rummagene, which extracts columns of genes from supplementary tables. Genes are given as human symbols even where the study used another organism, and not in the table's order.

Column: 41598_2022_Article_22459.nxml--Low_vs_control
Caption: sets identified different top genes involved in enrichment following high- and low-frequency strain (Table **4**)  Top Reactome leading edge genes related to cell stress, ROS, NOS, and cell metabolism gene sets enriched by low- or high-frequency (vs. control), or low- vs high-frequency tensile strainCYP1A2CYP2A13CYP4F22CYP2J2UGT1A1UGT1A4
Genes (10): CTSA, GLB1, GYG1, HEXA, HEXB, PRKAB2, RPS27A, UBA52, UBB, UBC

Column: 41598_2022_Article_22459.nxml--High_vs_control
Genes (9): DLD, FDX1, FDX2, FDXR, PGM2L1, PRKAA2, PRKAB2, PRKAG2, SOD2

Column: 41598_2022_Article_22459.nxml--Low_vs_high
Genes (10): ATP5F1B, DLD, MLST8, RPS27A, SDHA, SDHC, SDHD, UBA52, UBB, UBC

Column: 41598_2022_Article_22459.nxml--High_vs_low
Genes (6): CYP1A2, CYP2A13, CYP2J2, CYP4F22, UGT1A1, UGT1A4
